Source: Rummagene, which extracts columns of genes from supplementary tables. Genes are given as human symbols even where the study used another organism, and not in the table's order.

Genes (33): CASR, CUBN, CYP11A1, CYP1A1, CYP24A1, CYP27A1, CYP27B1, CYP2R1, CYP3A4, FGF23, GC, HR, LGMN, LRP2, MED1, MED12, MED13, MED14, MED16, MED17, MED24, MED30, MED4, NCOA1, RXRA, RXRB, SMAD3, SNW1, TAF11, TAF7, THRAP3, TOB2, VDR
Column: v1.xml-Table_1-Gene

Paper: PMC5755399
